Paper: PMC6309723
Source: Rummagene, which extracts columns of genes from supplementary tables. Genes are given as human symbols even where the study used another organism, and not in the table's order.

Column: v1.xml-Table_1-Symbol
Genes (7): NR4A1, SMAD3, ACTA2, SMAD2, COL1A1, SERPINE1, SMAD7
